Paper: PMC9076012
Source: Rummagene, which extracts columns of genes from supplementary tables. Genes are given as human symbols even where the study used another organism, and not in the table's order.

Column: CTM2-12-e778-s010.xlsx-primers-Unnamed_1
Caption: Supporting information  Click here for additional data file
Genes (14): IGF2BP2, CNOT1, GAPDH, PAN3, PAN2, YTHDF2, YTHDC2, YTHDF3, METTL3, SLC7A11, BTG2, IGF2BP3, PARN, IGF2BP1

Column: CTM2-12-e778-s009.xlsx-Sheet1-Unnamed_1
Caption: Supporting information  Click here for additional data file
Genes (8): GAPDH, IGF2BP2, PABPC1, SLC7A11, BTG2, CNOT1, IGF2BP1, IGF2BP3

Column: CTM2-12-e778-s004.xlsx-Sheet1-Unnamed_1
Caption: upregulated genes with 75 high m6A methylation sites (these genes are listed in Table **S3**)  Supporting information  Click here for additional data file
Genes (69): RNGTT, NKD1, AP1AR, MANF, FOLR1, ITPR2, SEL1L, HNRNPC, NCKAP5, RPS24, HMGCS1, YWHAE, SLC7A11, DYNLRB1, ZNF658, LUC7L3, CERT1, LIMS1, RANBP1, CBX6, TXN, JARID2, PFKM, RPL37, NUCLEOLIN, MGAT2, MCM7, CUEDC1, HS6ST1, H1-0, KLB, NECTIN1, MARCKS, HSPD1, ANP32A, TUBA1B, CCAR1, DNMT3A, ADH5, FLRT3, HSP90AB1, PPP1R12A, SERPINH1, ONECUT2, SERPINI1, NCOA2, LECT2, MYH10, METTL21A, H2BC5, PRKAR1A, ATAD2, BRPF3, CTNNB1, CAAP1, HSP90B1, RPS19, CCND1, RPL23A, BRD3, RPS14, ZFP64, GNAS, RPL3, CWF19L2, SSR1, PARD3B, ZNF704, UTRN
